Paper: PMC7677304
Gene lists read by software from the paper's tables and supplementary files (Rummagene). Names were converted to human gene symbols, whatever the organism studied; row order is not kept.

Column: Table_1.doc-0-Gene
Caption: selected by Primer 5.0 and Oligo 7.0 softwares and the sequences are presented in **Table S1**  Click here for additional data file
Genes (9): GAPDH, HMOX1, NQO1, SLC15A1, SLC1A1, SLC1A5, SLC2A2, SLC5A1, SLC6A19
